Paper: PMC12316181
Gene lists read by software from the paper's tables and supplementary files (Rummagene). Names were converted to human gene symbols, whatever the organism studied; row order is not kept.

Column: fneur-16-1585906.nxml-Table_2-Disease
Genes (8): ACAD9, COQ4, DNM1L, ECHS1, GFM1, LIAS, MTO1, VARS2
